Paper: PMC12721125 (part 17 of 164)
Source: Rummagene, which extracts columns of genes from supplementary tables. Genes are given as human symbols even where the study used another organism, and not in the table's order.

Column: peerj-13-20467-s006.xlsx-c5_go_v2023_2_Hs_symbols-Unnamed_57
Genes (2110): CAPN10, VILL, TENT4A, ATP2A1, SLC26A8, COASY, HNRNPD, EDNRB, ANOS1, WNT3, LIMS2, DTNBP1, NDFIP2, GALNT11, LMO1, RUVBL1, DNAH2, PLXNA4, CIDEB, PPP1R2B, LPAR2, GPAT4, CLDN6, DDX3X, DDX60L, PGAP1, GDI1, PODXL2, IL7R, IFT140, NEU1, COLEC12, CBX8, ENO4, PYDC1, HOGA1, RGS4, BLNK, SUCLA2, PHOX2A, KAT6A, APOB, CDC42, CYP51A1, CXCL6, SCIMP, EIF3H, MYO1D, JAK3, ICAM1, APLP1, HCAR2, SYT13, SERPINC1, TAF11L6, TAF4, MITD1, CAMK1, NDUFB10, LRP8, SMAD7, PRMT6, AGPAT1, PDPK1, FMN2, DUSP5, SLIT3, SRD5A3, PSEN1, CD6, FBH1, GPRASP3, BLK, VTN, ATXN2, RPS26, TOR1AIP1, LPL, PLA2G3, DSG1, GHRL, OR10A3, NRP1, CENPVL2, EXT1, SPDL1, CDK2, PTPN22, PECAM1, SYBU, PCID2, ITM2C, EIF4G1, ACACB, CACNA2D4, CABP2, HOMER1, C1QTNF12, IRF4, HCN3, TMEM102, AP3B1, NUDT17, CKS2, LIME1, IGF1R, DAZ4, MACF1, GK5, HTR1B, BMP8A, KIF20A, SOX8, GAS6, PAFAH1B1, DOC2B, INO80, OPRK1, MATN1, NCAPG2, SNCA, EIF3K, OCRL, GREM1, B4GALT6, NSUN2, CDH1, GABRG3, EYA4, EPN1, CDYL, FABP6, MMP9, H4C12, CD274, PRAP1, POC1B, NLRP12, CDK5RAP3, PLSCR1, SIRT3, SYS1, OTC, ARL13B, KL, CSNK1A1, FEZF2, BCAS3, AP4S1, CHST12, MAP3K5, RPSA, EFNB3, PTGS2, SLC8B1, NSF, TRPV5, PPP1R3E, LRIG1, MBD2, C8G, NDC1, APOE, TBX21, ENG, EIF3G, CYP11B1, RPS12, UNC50, OR10S1, CACNG6, SLC7A11, ATIC, ASH1L, XRN2, SPCS1, SLC13A1, PLK2, KCNIP3, LILRB4, MESP1, CDK8, HLA-E, CITED2, BECN1, FFAR4, KRT31, SLC5A12, TRIM37, ALPK1, NSMCE1, MALL, ARG1, MST1, CSPG4, EIF2B1, GPR68, CCL5, CD200R1, CASTOR1, NDUFA1, PSAP, FABP5, SLC4A1, DCP1A, MRPL57, PLXNA3, SUPT6H, CD79A, CUL7, KIF3C, GMFB, CXCL9, AGBL5, NKX2-2, NEFL, SLC6A3, LHX1, TOLLIP, TGFB1, SGSM1, MTNR1A, IK, CYB5A, GHR, ATP6AP2, DAB2IP, ATP4B, MAG, VHL, FRMD4A, IRGM, CAV2, SPATA7, PDGFRB, ATRX, PABPC1L2B, CHMP7, CDK6, FER1L5, C6orf89, DLGAP5, PAN3, RAB38, MTHFD2, GLI3, FAM20C, CDH12, COX6B1, GRK7, RYK, ROR1, SELENOK, RAP2B, RPL37, ARL8B, ST3GAL1, S100A10, DNLZ, HTR3D, CTSW, CHRDL2, CSH2, RRM1, GALNT5, PABPC3, AK5, PXYLP1, SIRT2, GJA1, VEGFA, FGF2, MAP2K5, MED28, EPCAM, PSMD11, CORO1C, SYNCRIP, PRDX1, ZBP1, SLC6A19, PLD6, ME3, CD207, ID1, SLC16A5, PTPRC, ST3GAL4, GPR137, AQP5, FOSL2, LARGE1, JAG1, HES1, FERRY3, INMT, GATA3, GTPBP3, ANK2, MYF5, CD38, MRPS11, KLHL17, KCNE3, CTPS1, CHD4, CD86, ISL1, TEN1, BBS4, SLC29A1, SLC2A10, DDX24, GPAA1, FOXP1, CALM1, ADCY6, GABRB3, IRX1, ADRM1, DIABLO, SLC4A4, MIF4GD, HLA-B, BMP7, FOLH1, EDC4, HOOK1, HNF1B, KITLG, CHRM2, EDEM3, ARHGAP8, ID4, BRAF, RAB7B, ITGB1BP1, HBS1L, DAPK3, JTB, VIPAS39, CLNS1A, HSPA5, RNF122, DHRS7, CA12, TAF3, CDC42BPB, RGS2, SLC25A20, CMTM8, DMTN, GPER1, TICAM2, CD46, RPGRIP1L, BCAP31, NLGN1, BTAF1, TIMP4, FABP1, SP3, LMAN1L, SLC24A4, CDC37, PIK3CG, RIPOR2, VPS37B, CUX2, OR5D18, ATP11C, CX3CL1, C1R, MOSPD2, KCNA10, KCNC2, PTPRS, CBL, ASB1, PTBP1, HPSE, LMNB1, FGF18, CNMD, FLNA, NBR1, UPB1, NPC1L1, RUNX3, TTN, EGR2, DGKD, CDHR2, C2CD3, CDC42EP3, BBIP1, TFRC, DDR1, AGT, JAK1, CACNB4, SH3RF1, PHLDB1, POLE, PSMC6, SATB2, CD68, LRP4, VCAM1, NR4A2, MED20, CASP8AP2, BORA, ANK1, MT-ND6, IL6, AURKB, AQP1, KIF5C, ATM, RELL2, CAPN3, USP17L2, ATG5, GLUL, PTEN, STK24, KCNQ1, HTT, RHOH, CD3G, INAVA, PRKCZ, IHH, BDKRB2, SEPTIN5, AMIGO1, KCNH4, TBC1D10C, POLE3, TST, AURKAIP1, CDKL3, PIK3CA, CFAP45, RYR1, FZD7, HOXA1, AMIGO2, CCL21, CYRIA, STX5, DNM2, PINK1, ATP13A5, ANGPTL1, CRY1, PRDX2, SLC27A2, NBL1, APH1B, RHOT1, APC2, NOTCH2, TRIM56, F11R, ANXA1, HFE, ARHGEF9, RPL7A, IGFBP4, BFSP2, CR2, TRIM31, PTH, CYFIP1, XPO1, GNAQ, UBE2C, SFXN1, HPN, ITGB4, HGS, IKZF3, SPTBN5, SLC18A1, WNT16, SF3A3, ANO6, P4HA2, CUL1, LRRC8A, FXYD6, CCN4, BRD4, PCK1, IL7, IRS1, ADSS2, BCL2, WDR5, PRKCA, BLOC1S6, MORC3, ARF1, NDST3, MTF2, HEY2, CTSZ, CDH24, CTNNA3, CYTH1, EI24, LIMCH1, C1QTNF1, GABRE, AP5S1, PROS1, ARHGAP11A, CAPZA2, LETMD1, KLHL4, COL9A1, ANXA2, LZTS2, WNT4, TNFAIP3, BGLAP, DDX49, RDH10, LILRA4, ANXA7, STX1B, GRIA2, CTC1, JAGN1, PARK7, SNX17, NUDT9, ATAD2B, NCAPD2, H3-3B, FLYWCH1, FOXA3, CHPF, CREB1, ANK3, GCLM, KCNJ11, DNAJB13, ARHGEF18, CD59, GPT2, DLL1, WHAMM, SLC28A1, HEXIM2, SLC16A2, BAZ2A, MCM9, DRD1, LRP5, HTR7, CLN5, GCKR, ATP5F1A, CETN2, ATOH1, CYP2W1, EXOSC3, PXMP4, ARID5A, FKRP, AMELX, BCL3, ITCH, NAPB, SNRPD2, TRAF2, GJA5, NPHS2, RC3H1, HMGCS2, PTPN1, ATG3, SLCO2A1, NF2, ATP6V0A4, NAV2, KCNK9, APOBEC3D, MYBPC3, RXFP2, BUD13, SULF1, FGFR4, PMS2, LAMA5, HRAS, MFN2, EVI2B, TLR6, CLDN11, NR1H4, CCL1, SFPQ, APC, TRIB3, CCL22, ARHGAP22, KRTAP4-3, SLC7A10, SFRP4, CAP1, CCL3L1, ATG2B, UVSSA, GUCY2F, ALS2, FGF19, SEC16A, VPS8, CCL19, CRHBP, COQ2, CMTR2, USP17L13, BICRA, IFI27, CKLF, DEFB124, ZP3, EML3, DSEL, ANGPTL3, PDK2, KDM5D, SLC2A3, TICAM1, SMURF1, ATP2A2, BCHE, MT-ND3, NDE1, MNDA, SSH1, CNOT1, TNFSF4, PLK1, NUS1, GAL3ST4, BCL2L11, EDN2, TET2, APP, ASIC2, SLC16A7, SNX18, IQCF1, PFKFB2, ETNK2, CCL18, IL12RB1, FEZ1, BLM, ZDHHC13, ANGPT2, RAB34, HSPA6, VAMP7, NR2F2, CHRNB2, NOD2, PPT1, GLIPR1L1, AXIN2, PBX1, CCM2, PTPRK, IFRD2, DYNLRB1, NPPB, CXCL12, ERBB2, DGAT1, HMGCLL1, C1QC, NCBP2, ACOT7, APOA4, SH3GL2, SHLD2, CCR9, EGLN3, NR1D1, MMS19, ARNT, NSUN4, GLS2, APOBEC3G, ITGB2, INS, GRM4, MT3, CEP85, ILDR2, MTMR14, CELSR1, USP10, ZCCHC8, SNAPIN, PIBF1, BUB1, KCNN2, CBLN1, F7, RIPK3, AJUBA, NFKB1, CHMP2A, PAX6, RPLP2, GREM2, IL2, ATRN, CEP55, GDF10, AMER3, PLTP, KDM6A, DPP6, CORO1A, ASIP, NPLOC4, MAPK14, LGR4, FAM107A, ADRB2, EPS8L2, LYPLAL1, MARK4, SCARB2, CEACAM1, FAM110A, MYH7, FOXC2, ARC, CEBPB, UTRN, LYPLA1, MISP, UNC13D, RASGRP1, PRNP, CYBB, KCNK2, CFAP144, SOX17, SLAMF1, GLI1, MAGEA1, SELENOT, NME9, PFN1, UBE2H, MTCL1, ARF6, SLC38A1, KCNH2, G6PD, STAB1, HOXA10, BTG2, ITGAE, CACNB2, CENPC, HES5, AGAP3, IDE, HMBOX1, RAB3GAP2, DNAJB9, CLIC2, SCGB1A1, CALHM1, KDM4D, RTN1, COL28A1, ITGB8, RPS25, GNAI1, CXCL16, CYP4V2, CHFR, RRP8, SOX9, ANGPTL8, INTS3, RRS1, DESI1, CCL25, TIRAP, CATSPER3, ARHGAP6, EDNRA, SCN1A, FOXG1, CACTIN, EGF, GSK3B, RTEL1, HSP90AA1, ERCC1, TAF6, SEPSECS, HTR3B, FYB2, CYCS, SPIDR, RAB35, OPALIN, FGD4, PICALM, VPS54, FBXW7, ATP5MC1, BCL2L12, NEB, ARPC2, NFKBIZ, MAPK3, CCL15, PRDX4, CCDC134, GP1BB, P4HB, RAG1, PRDX6, OPN1MW3, HLA-DRB3, HSP90AB1, HAMP, BMP6, PLXNB3, BCOR, WWP2, SIX2, CCNF, CES1, MUC15, UBE2Q1, CBX2, COBL, DUSP16, EPB41L5, CCR1, MRC1, NDEL1, ARAF, SURF4, H2BC21, HBB, ACER3, SLC8A2, SEMA6A, CTSS, EPHB2, FLOT1, BBS7, HYDIN, NGFR, GNPTG, KNTC1, HNRNPH1, CLEC7A, IFNG, ATF7IP, NUP85, TMEM119, CAMK2D, TAF10, BIN1, FHOD3, SLC5A6, CHRNA6, NDUFB5, SRC, ARFGAP3, SGIP1, NOD1, CYP46A1, CCNA1, STAT6, EPS15, SMARCA4, SPHK1, SMAD2, SPACA3, TMBIM6, BNIP3, AR, PRDM9, CR1, DAG1, FKTN, SNU13, CYBA, AREG, SF3A2, SPTBN1, LCK, SLC12A2, EP400, FADD, ANXA4, CDSN, CHP2, ESS2, NOS3, PDGFB, IFNA6, MRLN, NPEPPS, DNAJC2, KDR, KMT5A, CYP2A7, HYAL3, STAT3, NEIL1, GNMT, CPLANE2, LEPR, KMT2E, GGA2, CTBP2, ACSL6, TAT, IPO8, RBM23, ATP8B1, PLA2G1B, CUL2, DVL2, PHOX2B, GOLGA6C, RHO, CPLX3, NAA15, GOLGA8G, RAB5B, HAPSTR2, EDN1, NETO1, MCU, SMAD4, PTTG1IP, BAG5, RPS6KA2, EP300, LUZP1, OXA1L, BMP10, CCR7, GIGYF2, MDFI, UROS, IMPG2, BPNT2, KIF18A, OS9, TRIOBP, NT5C1A, DCLRE1B, PLCB1, CNN2, MAEL, CSNK1G3, BCO1, RCE1, DTX3L, FAF2, BAG2, LSM14A, DDX6, SPRR2F, DDX1, INPP5K, ARID1A, LHCGR, FIRRM, IL23A, HLA-DQA1, CCNB1IP1, ZNF473, RIMOC1, INHBA, CDK4, ANKRD17, ANKRD31, DENND5B, ARHGEF7, BMPER, IGFBP3, TRAF6, SLX1B, DLG1, TAP2, FXYD1, SH3BP1, SLC11A1, LTV1, HMGXB4, GABRA3, HNF1A, EXTL3, FMR1, BIRC6, DEFB130B, PFN2, C12orf57, RNF31, SYAP1, ETFBKMT, ALPG, PRKD1, WDFY1, THBS3, AMBRA1, SOX7, SLC19A2, ISCU, ACMSD, BUB1B, SRF, BAG3, SMARCD1, IQGAP1, RBX1, INSIG2, TUBGCP4, STAG3, GPR161, POSTN, ALG14, RNASE8, DBT, FZD5, ATP6V0A1, PRKCB, ALDH1L1, BHMT, LAMA1, RPH3A, HLX, USP7, PPARG, HCLS1, PTPRJ, GABRR3, CPT1A, CUEDC2, NR2E1, PRL, OPN1MW2, WRN, H2BN1, ARRB2, DOCK10, CMA1, NPM1, RHOD, DENND4A, CETN3, ASTL, SLC25A27, FGFBP1, CDK5RAP2, P2RX1, TRIM8, GNA12, KRT80, CASP7, ALG10B, RAPSN, TERF2, SMCR8, ZNF346, DDIT4, DUSP21, RBM10, FFAR2, PRICKLE1, OTULINL, TMED2, KCNAB2, LRRC17, CPLX1, TSPAN32, TLK2, SIRT6, MME, ADCK1, NQO1, CFLAR, NPW, CLDN4, CCDC57, PWP1, ARL6IP5, FABP3, HIF1A, BMPR1A, GNE, CEP290, AEBP1, LZTS1, STX11, ATP5IF1, HLA-G, CXCR5, IGF2R, GPHB5, PSMB9, SLC38A10, ETV5, CYP2S1, FOXF1, TSC1, CENPE, WDR19, FXR1, SIRT1, PLCG1, ATF6B, CLCF1, STRADB, GATA6, IFIT1, PRKACB, OTULIN, DHX58, DKK3, MYO19, MRGBP, ECSCR, GH1, SMYD1, PRELID3A, PDE4B, HUS1, CECR2, ETFDH, PDGFA, SELENOS, SMO, ACOT8, OCEL1, PPARD, AKAP8, OARD1, DCTN1, CCND1, FBP1, WNT5A, KAT2A, ASNS, ASB7, TGFB3, SRPX2, CALCB, RS1, GJB6, DEFB107B, PARP1, NMNAT2, SLC9A1, GRINA, CPSF3, LAMP1, NOS1AP, CSNK2A1, CYP2R1, FOS, NTSR1, FOXO1, BRD2, CCL3, CRYBA1, F2, FRMD7, GIPC1, KLF4, HAVCR2, RCOR1, ANKRD23, ALMS1, RBP2, TMSB4X, HSPA1B, NDUFAF1, SERPINF2, NEDD4, CTTN, CPNE5, RDH8, PLAUR, EBI3, AKT2, CCNB2, TYROBP, SLC19A1, PIDD1, EEA1, KIF2C, RPA3, NOP53, DAGLB, C5AR2, TTC8, CALR, EMX1, FREY1, STX3, CCAR2, CCDC88B, APBA1, CACNA2D2, DLG4, PCMTD1, CELF4, NSMF, GAMT, MGST2, FOLR2, OTP, MAP2, CHMP4B, ARHGAP4, DYNC2I2, BIRC2, DDIT3, DNAJB4, SLC34A2, GRIN2D, RFT1, CD300A, RAB8A, MYO1C, ALDH1A3, WEE2, SIDT2, FOXC1, COX4I1, IL4R, SEPTIN9, BATF3, GRIN2C, ALAD, MOV10, CLDN20, CDH2, DEK, MYO7B, SFTPB, ALOX5, C4A, DNAAF19, PROM1, GIT1, SYCE3, C1GALT1C1, KIF14, RAD51B, DCAF6, RBM44, CALD1, ADTRP, SOX10, ARIH1, MBIP, CCDC186, BTLA, WNT7A, ELOVL2, PXN, GINS4, SCRIB, COL11A1, TOMM20L, TAF11L11, DNAI3, BBS1, ATP6V0D2, BRDT, NR5A2, BMP5, HGF, HSPA1A, RYR2, DUX4, ATAD1, DIP2A, CCL2, LRRK2, PGRMC1, CENPV, EIF2AK3, UBR1, MMP14, NQO2, ATP1B3, EPHB1, SULT1C3, EHMT2, HTR2B, DCXR, MARK2, CEBPG, PPP2R5A, MTCH1, STIL, REEP3, LRRC4B, GCNT1, PPEF2, FGF20, SORT1, B4GALNT2, CD3E, CHD7, C2, TP53, GFI1, COTL1, SPTBN2, CXCR2, TMSB15A, CXCL8, ARHGAP10, LAMTOR1, PTK2, CWF19L1, DAPK1, PFKFB1, MTRES1, ANKRD1, IL12A, CNKSR2, IRF1, PAXBP1, CAMSAP3, AMOTL1, ITGA2, CASP9, ERBB4, DSC1, CARMIL1, CDK14, RPTOR, SHLD1, POLR2J3, SYT9, GDNF, TBP, RAB29, RBBP7, TAFAZZIN, TRAPPC2L, MCL1, PLA2R1, ATP1A3, EPRS1, TCTN2, HECTD1, P2RX3, PPM1N, BAX, TERF2IP, B4GAT1, GHRHR, ITGA5, CES2, E2F5, ATP6V1B2, BCL9, DISC1, VAV2, CD36, TNF, TIAM1, SLC39A8, FBL, RDX, CD40, DECR2, COL6A6, COX7A2L, TRIM32, HYAL4, KRAS, SNX3, RABGAP1, TONSL, MAP2K4, FCHSD1, PGLYRP3, SCAP, OCLN, ALDH7A1, CKAP5, CCR6, NOG, ARG2, SHH, L2HGDH, VAMP3, GRIN2A, CLU, SLC66A1, ANO4, TIMM13, LHX5, SOX18, PYCARD, CD34, APOA1, SMC5, BRINP3, APCDD1, TRIAP1, ROBO1, CYP4F12, PMEL, NPS, ZRANB3, IGF2BP1, BMF, DNASE2B, TLR4, CD96, COPA, CYP2C9, CLINT1, RNF126, TNFSF18, MCRS1, RAB11FIP3, NPPC, NDUFS5, ASCL5, ENPP7, DYNC1H1, AP1S1, EREG, VPS4A, APOA2, GOT1L1, LRP6, C1QL4, KCNJ12, ATP2B3, CORO6, TOP2B, NKX3-1, RELA, GRAMD2A, LIPF, F2RL1, ID2, AFMID, HBA2, MED1, KCNC1, ELN, ARHGAP35, MMP20, HINT1, PARP10, CFAP91, CYP4A22, LHFPL4, LGALS9, LSM1, CANX, TACR1, FOXK1, AKT1, KLF2, ZRANB1, CALCOCO2, ARHGEF10, EWSR1, BAK1, COL3A1, EOMES, VMP1, SPART, CHRNA1, DELE1, CD79B, PFAS, TLR2, FAR1, BCL6, ASB11, RAMACL, TMEM106A, OSBPL2, BAD, ST3GAL3, IFT20, KCNK6, ATP6V1G2, YES1, P2RY6, DTX1, TNNT3, IRS2, SPATA13, SLFN11, MEF2C, EIF4E2, ERO1A, SYT6, CBX5, KLRK1, ZC3HAV1, MRPL32, HPCA, CCR3, TRIP13, ADRA2B, ATXN10, ANKRD27, CAV3, MTMR2, PFDN1, TRIM15, YWHAE, NSD3, GPHRB, IL6R, ANKRD2, MYO3B, BCKDK, SLC1A3, PCBD2, ACSM1, MAD2L2, DCAF5, P2RX4, SH3BGRL3, ARTN, ITGB1, LYG1, PITPNM3, GPR27, PRKG1, CHRNA9, DNAJC9, FGF12, DMD, EIF3CL, CTNNB1, PDK4, FBXO32, SYTL3, LATS1, CCL11, ZEB1, STX4, CPEB3, AGMO, S100G, PLCG2, IL21, RPS3, NEU2, VPS13B, MALRD1, RPA2, SH3GL3, CNOT3, PPP3CA, CST8, ARHGAP1, PRDM13, FBXO5, IL4I1, FKBPL, EXOC3, CXCL1, IWS1, APPL1, FLNB, GIPR, MDK, RNF41, WDR45, ILK, RBPJ, MAPK8, CDK5R2, IL18R1, CHP1, ZDHHC2, ETF1, BCL2L1, SIK2, GUCY1B1, ATP5MF, FGF9, NKX6-1, HSPB8, PPP1CB, SLC43A3, TBX18, DIS3L2, ZGPAT, BRCA1, RNASE10, RIMS1, SLC6A8, IL1B, GRB7, LMNA, GNAT2, NDUFB8, CAPZA3, PEX16, PPARGC1A, GRN, TP53BP2, RASSF2, CADM3, MAPRE2, ATP5MJ, MIOX, CEMIP, LAMB2, FKBP1B, CUL4B, PLAU, NKD2, NAXD, ACSM3, ROBO4, NMI, ZFP36, IFITM3, LYRM7, FGF10, APOBEC3B, ATP6V0A2, DKK1, GNA14, HACL1, CACHD1, TPM1, IPO7, DES, TREM2, KCNE1, TCF3, CD81, AGTRAP, BDKRB1, ATP5F1D, EIF4E1B, CENPQ, DAB2, TREX1, GFRA2, SETD2, LPCAT4, NCOA4, COG7, RNF169, BMPR1B, MTMR3, CTSK, TRIM28, RBBP8, AKR1C4, CLSTN2, PIGZ, TXNIP, FDXACB1, CHST2, SETDB1, MYO9B, CXCL3, FOSL1, HBEGF, KLHL15, KDM6B, S1PR2, PFN4, MED18, IRAK3, DNAH10, GPSM2, SULF2, CALCA, PIKFYVE, CCL8, ANP32A, CENPT, AKR1A1, CD74, HLA-A, MAPK8IP2, KRT6B, TLR8, TXNDC17, SERPINB13, FBXO38, ADA, KDM1A, NDUFA9, PTGS1, COPS9, ONECUT2, SF3B1, BCCIP, EYA2, JAK2, RARB, ARHGAP33, CREB3, CNTRL, SYT8, DGAT2, SLC5A2, SAMD9, HRC, IL36R, ASPA, KIAA1549, TNXB, SOCS3, CXCR1, ZC3H12A, CLN8, STARD5, PARP4, CACNA2D1, MOAP1, EHD1, SOD1, FES, GNA13, IBSP, PTK2B, ARMCX5-GPRASP2, CYLD, BCL11B, ATP10A, ERN1, AKAP12, AP1S3, CENPF, EZH2, TSPOAP1, ESF1, NPHP3, ATP2B4, PRIMPOL, GCG, LDLRAP1, P2RX7, PITX3, ATP6V1H, RAB11B, ING2, LEF1, FSCN2, SESTD1, COL2A1, BACE2, AXL, CD320, AIF1, NOS1, IFITM1, TECTA, DHFR, LAMTOR2, GABARAP, PKP3, RAMP1, FH, GSX1, GRIK5, MECOM, CD83, MYL12A, CYP3A43, PKD1L1, PLPP6, BNIP3L, NAP1L1, RGR, ASCL2, ACSS2, NR1H3, THBS1, GLRA3, MECP2, BAG4, CUBN, PTPN11, VIL1, CDC42EP4, DHH, EMC3, MYL2, USP8, DNM1L, ZNF365, KNL1, FBLL1, CAMKK2, LGMN, H3C15, PLA2G6, SPAG17, HUS1B, DEGS1, PKHD1, CHCHD3, LARP4, CFTR, GCNT4, CCR2, STAC, GOLGA8M, NMB, HNMT, GEM, RUFY3, ATG9A, DPM3, STYXL1, CHST11, GGNBP2, ALDH3B1, SNX1, CCDC40, SEMG1, PCLO, RHOA, KLRD1, DPM2, SOD2, CHRNA7, C1QL3, KIF1A, VRK1, NNMT, GRK4, ATP6V0C, FURIN, THY1, XCR1, MAOA, EPAS1, DPF3, DYNLT2B, NFKBID, TGFB2, LPAR1, DSC2, TAF9, RASA1, CATSPERZ, FANCD2, MASP2, SOST, BCL2L13, MAPT, MRPL40, ST8SIA3, CLCN3, GOLGA8J, ADCY10, IRX2, ATMIN, PNPLA3, MRPL33, GLYR1, MARF1, KIAA0319, C4BPB, CCNG1, IFNA2, BMP4, HSPBP1, TAFA4, FCER2, FOXO4, H2AB2, MSX2, PDE8B, DLD, GBA1, SYCP2, DEFA1, IL17F, PSMB11, GRIPAP1, TCF4, HSPA1L, ANKRD6, UNC13A, B4GALT7, B9D1, HAP1, TLR9, KRTAP10-7, ORMDL1, HS3ST2, OR13C3, PTPRR, GSN, CYP7B1, CDKN1B, MED30, MMP15, CD55, INTS9, ARPC3, FGL2, RTN2, SASH3, SLC2A1, HTR4, MAGEA2B, SLC7A7, MAP1S, HORMAD1, ARHGAP44, GFAP, IL12B, IL13RA1, ATF4, TKFC, CCNP, ANXA11, EIF2AK1, MLXIPL, OSBP, DNAI1, RPS4Y1, CD2BP2, SLC25A37, BMPR2, MIF, SEC31A, AGO4, CROCC, TAS2R40, COX8A, ECHDC1, FOXP3, FGF7, RPP25, CHKA, TRMT1L, ESYT3, TUBA1A, DDX10, LIN7C, GATA4, CROT, CHMP4C, NFATC2, KRT10, LCE3C, ADCY3, HOXC6, PLG, CHRNA5, ALG2, FOXI3, MRPS21, GZMA, DSG2, ASXL2, MEPCE, ATL1, CASP3, GPR88, IL10, DPP4, FCN2, BNC1, MEF2A, SMAD5, APLN, ATP2B2, ATP2B1, SPRY1, ST3GAL2, FRS2, LYN, EEF1E1, TESMIN, RPS15A, HDAC6, LTK, CLEC3B, HSF1, RETN, NLRP3, LRRC26, DHX37, GBP5, SMAD1, VGLL4, OLR1, WNK4, AP1S2, PPP2R1A, EMC10, CERS1, PHKG1, KREMEN2, CLTC, WWTR1, F8A2, DTL, AZIN2, CCL28, CCL16, SELENON, SLC6A6, UBE2J1, GRB2, SMARCB1, TF, CAPZB, TMEM100, NUP205, HYAL1, PCSK1, ENO1, COPG2, IFT57, KCNJ3, HMGB1, BCL2L2, KIT, CLTCL1, OGT, ST6GAL1, TMT1B, FGF8, DDRGK1, CCL26, CCR5, NDUFA13, RRN3, SIGLEC14, TNR, NLRP6, NAA20, DIS3, MLC1, ADORA3, CLIP1, NUDT12, WNT3A, GRIN1, ATP6V1G1, PKN2, CEP295, TRAP1, HYAL2, SUPT4H1, PNKD, AP3D1, STAU2, ATG13, UBE2M, TLR3, PC, CDC20, APOO, NARS2, OPRL1, CD4, CTNNBIP1, CARM1, LMOD1, KIF4B, NAT9, CACNG5, FARSA, PFN3, SESN2, RIMS3, ITGAX, SRGN, HCFC1, BAG6, SHLD3, LIPA, EXPH5
